Source: Rummagene, which extracts columns of genes from supplementary tables. Genes are given as human symbols even where the study used another organism, and not in the table's order.

Genes (30): HMGCS2, PCK1, DNAJB11, FBP1, ACADM, CYB5A, ALDOB, VIL1, VTN, ARPC2, RBP4, APOC3, ADA, CLCA1, PCK2, RBP2, AKR1B10, APOH, HADH, SULT1A4, ACO2, VDAC1, AKR7A3, FABP2, TKFC, PNP, FABP1, GPD2, PRDX4, GDA
Column: GHFBB-12-340.nxml--Gene_name
Caption: nodes and their descriptions are tabulated in table 3. As it is shown in **table 4**  Five bottlenecks among the queried genes are shown. Descriptions are derived from STRING databaseCAT*GALMADAACTBALDOB*

Paper: PMC6820838
